Paper: PMC3568132
Gene lists read by software from the paper's tables and supplementary files (Rummagene). Names were converted to human gene symbols, whatever the organism studied; row order is not kept.

Column: pone.0055681.s005.doc-0-Gene
Caption: either were present in two families (FANCM, CNTROB) or affected a P53-related gene, TP53I13 (**Table S3**)  Candidate Variants I: Potential Protein Truncating, Splicing Variants and Indels. List of 25 potential protein truncating or splicing variants, indels and variants of unknown significance in genes shared by different families. In bold, selected variants. aPosition according to the coordinate system (HG18). bSanger sequencing validation. cResults of segregation studies marking positive individuals out of the total number available for validation. dControl population studies were performed in variants segregating in over 50% of the available individuals for validation. Figures represent the number of positive cases out of the total number tested, as well as the percentage of positive cases in the population. eMinor Allele Frequency reported in 1000 Genomes Project (May 2011 release). N/A = not available. NV = non validated.(DOC)  Click here for additional data file
Genes (20): SMYD3, HSP90B1, WDR47, SOSTDC1, PRDM2, WNT8A, HELB, PCDHA4, TP53I13, DMTF1, CNTROB, ITGAD, AIM2, FANCM, DKC1, CHEK2, CTNND2, BAX, UBA6, SLBP

Column: pone.0055681.s007.doc-0-Gene
Caption: and analyzed for segregation in their original families (except for variants in family 694) (**Table S5**)  Candidate Variants II. Open Array Variants with an OR higher than 2 or absent in control population. In bold, selected candidates. aPosition according to the coordinate system (HG18). bVariant consequence. UTR3 = variant is located at the 3′ untranslated region. NS = non-synonymous variant. cSanger sequencing validation. dResults of segregation studies stating the number of positive individuals out of the total number available for validation in the family. eSHIFT/Polyphen predictions: D = Damaging PD = Probably damaging T = Tolerated.(DOC)  Click here for additional data file
Genes (13): PTPRF, UBA3, HAUS4, LAMA1, CSE1L, RASSF6, SORBS3, TIMP3, MAPKAP1, TNFSF8, FASLG, AXIN1, S1PR3

Column: pone.0055681.s006.doc-0-Gene
Caption: the analysis of specific probes reduced the number of variants finally evaluated to 39. **Table S4**  List of Variants Analyzed by Open Array Case-control Design and Results. List of variants analyzed by Open Array case-control design. In bold, selected candidates. aChromosome where the variant was mapped. bPosition according to the coordinate system (HG18). cVariant consequence: NS = non-synonymous variant UTR3 = 3′ untranslated region variant. dFisher’s Exact Test P value. eOdds Ratio. f95% confidence interval for the Odds Ratio. gMinor Allele Frequency reported in 1000 Genomes Project (May 2011 release). N/A = not available.(DOC)  Click here for additional data file
Genes (36): SBNO1, UBA3, MADD, HAUS4, MAPKAP1, PASK, PTPRF, RASA2, BLTP3A, DDX27, GOLGA5, S1PR3, USP22, CSE1L, TNFSF8, AGR3, NIPBL, NLRP2, RASSF6, TEP1, ARAP2, AXIN1, MUTYH, CENPN, USP2, SORBS3, PTPRG, FASLG, SSBP2, RAPH1, ZKSCAN1, LAMA1, NEK11, TIMP3, EME1, PFAS
